Source: Rummagene, which extracts columns of genes from supplementary tables. Genes are given as human symbols even where the study used another organism, and not in the table's order.

Genes (8): C6, C2, C4A, C7, C5, C12orf57, C9, C3
Column: main.nxml--Challenges
Caption: As shown in **Table 6**  Benefits and challenges in corporate and service sectors in using IoT servicesC3C4C6C7C9C8C2C5C10C1

Paper: PMC8758399
